Source: Rummagene, which extracts columns of genes from supplementary tables. Genes are given as human symbols even where the study used another organism, and not in the table's order.

Genes (18): RUVBL1, KAT5, TAF12, TRRAP, NIPBL, RAD21, SMC1A, MTA1, PHF12, RAD54L, RBBP6, LIN9, EP400, SMARCB1, SMC3, ACTL6A, PHF6, CHD7
Column: EMBR-21-e48460-s002.docx-1-Gene
Caption: We subsequently focused on the 22 genes affecting mitotic entry in both cell lines (**Table EV1**)  Table EV1  Click here for additional data file

Genes (37): TP53, RBBP6, SMC3, BRD2, SMARCB1, PHF6, KMT2A, RUVBL1, PPM1D, EP400, RAD21, UCHL5, ACTL6A, PARP11, MLH1, NIPBL, CHD7, RAD54L, SMC1A, PHF12, SETDB2, XRCC4, CENPT, MTA1, HDAC10, TTF2, KAT5, SMARCA4, LIN9, PHF3, TRRAP, TAF5L, CSNK2B, RUVBL2, NCOA6, TAF12, HASPIN
Column: EMBR-21-e48460-s003.xls-List_of_siRNAs-Gene_Symbol
Caption: SMC1, NIPBL, PHF12, RAD54L, ACTL6A, MLL2, KAT5, SMC3, LIN9, EP400, SMARCB1, TRRAP, and RAD21 (**Table EV2**)  Table EV2  Click here for additional data file

Paper: PMC6944915
